Paper: PMC12487821
Source: Rummagene, which extracts columns of genes from supplementary tables. Genes are given as human symbols even where the study used another organism, and not in the table's order.

Column: Supplemental_Table_S4.xlsx-Supplemental_Table_S4-Unnamed_5
Genes (181): ABCA5, ACSF3, ACVR1C, ADAMTS16, ADGRL3, ALG14, APBA2, ARAP2, ARHGAP42, ARHGEF33, ARID1B, ATP10A, AZGP1, B3GNT7, C1S, CAV1, CCDC71L, CCN1, CD226, CDCA7, CDH13, CDH4, CEP170B, CFAP99, CFHR4, CHRNB4, CLIC6, CLSTN2, CNTN5, COL5A2, COMMD3-BMI1, COX20, CPED1, CPLX2, CSMD1, CTSL, CYS1, DBX2, DCBLD2, DCLK2, DDX18, DERA, DIPK1C, DLG2, DNAH5, DOCK1, DUSP4, DYNC1I1, ELOVL4, EMP2, ESR1, EVC2, FAM135B, FAM162B, FAM50B, FARP1, FBXO4, FIGN, FOXE3, FRMD4A, FZD4, FZD5, GDF6, GFM1, GPX6, GRIK2, GRM8, GTF2IRD1, HAPSTR1, HCN1, HERC5, HPSE2, IGF1R, INHBA, INSIG2, IRF4, JPH4, KCNA4, KCNK9, KIF1A, KIF26B, KLF9, LAMA1, LAMA4, LIMS2, LPA, LRATD1, LRRC14B, MATN1, MBL2, MBOAT2, MCC, MGAM2, MGAT4C, MLLT3, MMP2, MRAS, MRC2, MSH2, MTFR2, MTNR1B, MTSS2, MYH14, MYRIP, NAGS, NEMF, NFKB2, NOSTRIN, NRG2, NRXN1, NRXN2, NRXN3, NXN, OR6B1, ORC2, PACRG, PCDH9, PDE3A, PFKP, PKIA, PLK2, PMP22, POTEA, PPM1E, PRB4, PRKCD, PRLHR, PSMD11, PTPN20, PTPRJ, PXDN, QRFPR, QTMAN, RAB3B, RALA, RAP2B, RASA2, RDH13, REEP1, RELN, RGS8, RIMS3, RNF182, RSPO2, RXFP2, RXRA, SALL3, SERPINB8, SESTD1, SIPA1L1, SLC10A4, SLC35F3, SLC5A4, SLITRK5, SPNS1, SPTLC2, SSPN, ST6GALNAC3, STEAP1B, SVIL, SVOP, TAF10, TF, TFAP2E, THBS2, TMEM272, TMEM61, TNFSF11, TNIK, TRIM36, TULP1, UBE2QL1, USP42, VGF, VMA12, WNT9B, ZNF284, ZNF322, ZNF503, ZNF599, ZNF726

Column: Supplemental_Table_S5.xlsx-Supplemental_Table_S5-Unnamed_5
Genes (66): ADAMTS6, AHNAK, AKR1C3, AKTIP, ALDH2, ALKAL2, AMN1, ATM, BRWD1, CDH13, CHFR, CNTN4, COG7, DBNDD2, DGKD, EEIG1, EFNA5, EVL, FAM194C, FOXK1, FST, GALNT18, GRAP2, GUK1, GZMB, HOXA3, IL7R, ITPKB, KANSL3, KCTD16, KLHL42, LASP1, LRAT, MAML1, MARCHF11, MEF2C, MPRIP, NABP2, NLRC5, NRG1, ODF2, OXNAD1, PALS2, PDE7B, PFDN1, PREP, QKI, RHOBTB3, RORA, SBK1, SELENOM, SLC31A2, SLX4, SMG6, SNAP23, SSH2, STK24, SYNE1, SYNE2, TGFBR2, TMEM139, TMSB10, TPP1, TPP2, TRIOBP, TSC22D1
